Paper: PMC9885706
Source: Rummagene, which extracts columns of genes from supplementary tables. Genes are given as human symbols even where the study used another organism, and not in the table's order.

Column: 12964_2022_Article_1033.nxml--Gene_name
Genes (6): SMAD5 FKBP1A ACVR1 SMAD4 BMPR1A SMAD1
